Source: Rummagene, which extracts columns of genes from supplementary tables. Genes are given as human symbols even where the study used another organism, and not in the table's order.

Genes (8): ACTB, GADD45B, MCM3, MCM7, MKI67, RPL22L1, RPS6KB2, WEE1
Column: Cytojournal-21-45-s001.pdf-1-Supplementary_Table_2_Prim

Paper: PMC11683392
